Source: Rummagene, which extracts columns of genes from supplementary tables. Genes are given as human symbols even where the study used another organism, and not in the table's order.

Genes (10): CHRNA4, DBH, DRD2, DRD4, DRD5, GLI2, HTR1B, MAOA, SLC6A3, SNAP25
Column: v1.xml-Table_1-Gene

Genes (6): BDNF, CHRNA4, DRD2, DRD4, DRD5, SLC6A3
Column: v1.xml-Table_3-Env

Paper: PMC2928573
